Source: Rummagene, which extracts columns of genes from supplementary tables. Genes are given as human symbols even where the study used another organism, and not in the table's order.

Genes (62): IL33R, C1orf141, ETS1, HLA-C, SERPINB8, IKBKE, MTHFR, PLCL2, IKZF3, RUNX1, GJB2, TYK2, TRAF3IP2, SPHK1, KLF13, MUC22, IFNGR2, B3GNT2, NOS2, AIM2, TNIP1, ELMO1, ZFYVE16, FASLG, RIGI, IFNLR1, SYNE2, TMC6, LRRC7, ITPRID1, ZNF143, BBS7, ZNF816, RUNX3, ZNF365, COG6, PTTG1, AGK, PTPN2, IL31, DENND1B, LIPK, CARD14, ZC3H12C, ZMIZ1, GPR160, AP5B1, TP63, FUT2, TAGAP, FUBP1, RNF114, ZNF683, SON, KLF4, XCL1, CSMD1, CHUK, CASR, OSTM1, CDKAL1, IL12B
Column: biomolecules-14-00548.nxml-Table_1-Notable_Gene_s_in_Literature

Paper: PMC11117854
